Paper: PMC4150760
Source: Rummagene, which extracts columns of genes from supplementary tables. Genes are given as human symbols even where the study used another organism, and not in the table's order.

Column: supp_gku577_nar-00776-met-n-2014-File002.xls-ERBB2-Unnamed_6; supp_gku577_nar-00776-met-n-2014-File002.xls-ERBB2-Unnamed_7
Caption: SUPPLEMENTARY DATA
Genes (21): RAF1 BRAF PIK3CB MAP2K2 PIK3CA PIK3CD AKT3 PIK3CG MAP2K1 MAPK1 EGFR EGF BAD MAPK3 TGFA AKT1 GRB2 PLCG1 AKT2 ARAF ERBB2
